Paper: PMC10886477
Source: Rummagene, which extracts columns of genes from supplementary tables. Genes are given as human symbols even where the study used another organism, and not in the table's order.

Column: biomolecules-14-00152.nxml-Table_1-Homo_sapiens
Genes (5): IP6K1, IP6K2, IP6K3, PPIP5K1, PPIP5K2
